Gene lists read by software from the paper's tables and supplementary files (Rummagene). Names were converted to human gene symbols, whatever the organism studied; row order is not kept.

Genes (433): BBS1, KIF7, ITLN2, ATP13A1, FGF11, TWSG1, RBP1, FBLN1, ADAMTS19, LTBP2, LTBP4, MESD, NRG3, COL4A3, BMP8B, ADAMTS10, CCN2, NID2, PSG11, TRIP6, GSN, SPON1, IGFBP5, VCAN, C6, ADA2, VWA5B1, COL3A1, SPOCK2, NAMPT, EMC7, SFTPA1, ADAMTSL1, SERPIND1, F8, RBP3, IFT25, TYMP, C18orf54, POMC, GDF15, COL9A2, COL5A2, RESP18, LAMC2, MYDGF, TMEM231, IL16, DSPP, CDC42EP1, MMP14, TEX264, CCN1, TMED1, SOSTDC1, PDZD11, IL1A, DEF6, SERPINI1, CES4A, SERPINB2, ABI3BP, NAPSA, HRG, COL6A1, FSTL5, BGN, CCDC47, ADAMTS7, MMP19, LRRC17, KLK11, TG, CPXM2, CGREF1, SMOC1, DNASE1, CCN4, DLL3, UCMA, LPA, CPZ, PRTN3, MMRN2, PRPSAP1, ERBIN, FAM3B, PPRC1, SERPINE1, GDF10, DPT, CXCL6, ABHD15, MSLN, FGG, C1QTNF1, PDZRN3, SERPINA2, MATN1, MFAP5, LAMA5, LGALS8, CIAO2A, IGFBP4, CPA3, FRAS1, CFHR5, NSMF, ISG15, GLIPR1, INHBE, CRTAP, IFNA2, COL5A1, SPRED2, CILP2, CEL, KLK7, TFIP11, APOL6, NENF, NAXE, COL6A6, SLC39A8, RBP4, COL16A1, GDNF, WNT7B, RSPH6A, MMP24, LGALS1, MMP20, FST, NPB, NPHP3, PLAT, OSM, IGFBP3, LTBP3, FSTL1, FCGBP, IL1B, CRTAC1, COL14A1, CELA2A, SCGB1A1, TMEM214, LIPH, COLQ, RNASE10, PAPPA, ITIH3, PCSK1, CFAP221, SPOCK1, ADAMTS13, AMBN, LAMA3, FUCA2, FGF23, TMEM101, CFB, IL12A, CCL1, C8A, LRIG1, SMTN, THBS2, MMP17, PCOLCE, MFAP3, COL22A1, MUC16, C1QTNF3, ATRN, CHMP1A, MMRN1, TAGLN3, IL18BP, COL4A6, CMTM3, COL20A1, SELENOO, SELENOP, CST2, HABP2, CST3, PLAU, ISLR, DKK3, BMP10, PLTP, VEGFA, BTD, ABCB11, AIMP1, UTS2B, METRN, DOK7, STRC, IDE, ADAMTS12, FBLN2, IK, TFPI, HP, EDIL3, ARSF, MMP16, RABEP2, C3, CHRDL1, SERPINI2, NELL2, LAMA4, MIF, FAM3C, PLBD2, NPDC1, PTX3, COL12A1, NGF, IL10, SLC44A2, F13A1, APOOL, CLU, TCTN1, MGP, MANF, PGF, VASH1, PCSK2, VWF, BDNF, C1S, POSTN, SUSD2, TLL2, THBS3, SPAG11B, LGALS3, CMTM6, FREM2, COL11A2, TCTN3, MFGE8, TGM4, ERAP1, C2, TIMP3, LTBP1, CPD, COL8A1, GPI, MASP1, POGLUT1, LYG1, COL4A1, CTF1, CRIM1, SPRED3, VSTM2A, SRGN, CPA5, GPX6, HDGF, CPN2, SERAC1, ANGPT2, SERPING1, INHBA, IGFBP7, EMILIN1, PRG3, GDF11, COL18A1, MSMB, LCN1, VMO1, MFAP1, FREM3, PCSK6, TGFBI, CREG2, SERPINF1, APOO, LAMA1, F2, CTRB1, LAMA2, VEGFD, CANT1, LOXL3, PRSS37, ERLEC1, SPARC, UBXN4, C5, SERPINH1, SLIT1, MEST, IGF2, IGK, ANGPTL3, CHGB, OTOA, FCN1, WFDC2, FBN3, LIPG, MBP, TCN2, COL9A1, COL1A2, FAM20C, ALB, AHSG, LECT2, ZP2, CFH, COL7A1, TNFAIP2, ADAMTS16, CXCL1, EDA, MRPL2, FGF1, ADAMTS1, NTNG1, PSAP, LAMB1, NEGR1, ADAMTS4, SERPINE2, VIT, LOXL2, EFEMP1, SFTPA2, C4BPB, IL17B, SEC14L3, EMILIN3, TFPI2, DDRGK1, NID1, BBS9, APLP2, GRN, GREM1, CXCL9, FGF2, DCD, TXLNA, FASLG, TF, WDR1, FN1, VAV3, C9, TGFB2, CLEC11A, ENPP5, APOC3, LAMC3, C1RL, TMEM25, A2M, PNLIPRP1, NUDT1, COL27A1, CPB1, HAPLN1, PROC, NXPH3, CPXM1, CPQ, PCSK5, CTHRC1, TMUB1, SERPINF2, MMP2, ADAMTS18, IFNL1, PAMR1, RHBDD1, RTBDN, SPON2, OLFML2A, TMEM97, CHID1, CPA4, TIMP1, STC2, SMPDL3A, USH2A, FAM20B, PCDH18, APOB, COL6A3, SPINT1, CXCL8, CRHBP, DEFA5, ENDOD1, BLTP2, SDF2, THPO, MYH14, CST9L, LOXHD1, THBS1, HMCN1, ADAMTS17, LOXL4, TPRN, SEMA3C, UQCC3, CCL28, MMP9, THSD1, SOST, CRB2, PXDN, PROZ, LAMC1, MUC8, FBN1, WNT5A, COL6A2, COL8A2, NTF3, WNT1
Column: 41598_2017_11976_MOESM2_ESM.xlsx-Hoja1-Symbol
Caption: enzymes, 41 cytokines and 38 growth factors (Fig. 1a; full description in Supplementary Table **S1**)  Table S1

Genes (179): CFI, LAMC1, PLTP, LAMB1, COL5A1, GPX3, APOB, CHIA, COMP, SERPINE1, HRG, THBS2, WNT5A, SCGB1D2, CHGA, GSN, PCSK1N, MMP2, C4BPA, LAMA2, ECM1, TF, TIMP1, KLKB1, THBS1, TFPI, WDR1, HMCN1, CCN2, OLFML3, DKK1, SPARC, PTX3, TIMP3, ITIH2, LAMA3, BBS1, EFEMP2, COL1A1, IGFBP5, CRTAC1, FST, TGFBI, FN1, C8B, LOXL2, RELN, GPI, ADAMTS13, FAM3C, GDF2, PIP, SERPINC1, TNXB, APOA4, PZP, SERPINB5, SPARCL1, IGFBP4, BLTP2, PRSS23, SEMG1, COL15A1, CILP2, PXDN, RBP4, F13A1, MFAP4, LTBP4, HTRA1, CP, ASPN, FBN2, PCOLCE, SPON2, C6, LGALS1, EGF, INS, LAMA5, COL6A1, FBLN1, NELL2, ITIH1, FGL1, IHH, SERPINA1, LUM, CHGB, TOGARAM1, SERPIND1, ISLR, BPGM, STC2, CLU, FBN1, COL5A2, CTHRC1, EDIL3, TIMP2, COL6A2, C7, CCN1, A2M, TG, CFB, ADAMTSL4, LTBP2, C5, VWF, GC, AZGP1, ATAD5, COL11A1, MMP1, MMP14, FMOD, SERPINA3, DKK3, FGF2, HPR, F11, ADAMTS1, PRSS3, COL3A1, RBP1, CLCF1, FSTL1, C8A, PLG, SERPING1, FBLN5, NID2, SERPINE2, COL6A3, DCD, BMP1, F2, TFPI2, CPA4, SRGN, PROS1, LOX, OGN, SLIT2, POSTN, COL4A5, AHSG, AFP, COL1A2, CLEC3B, CLEC11A, ANGPTL3, NID1, ALB, THBS4, LGALS3, SERPINA7, APOH, C1QTNF3, IGF1, CPN1, HP, LAMA4, VTN, ANGPTL4, LTBP1, C3, PSAP, FCGBP, CPA1, DPT, F9, ITIH3, EFEMP1, LTBP3, HABP2, CXCL1, MASP1
Column: 41598_2017_11976_MOESM3_ESM.xlsx-Hoja1-Symbol_comm_exo_carta; 41598_2017_11976_MOESM3_ESM.xlsx-Hoja1-Symbol
Caption: 754 proteins using the Uniprot database, of which IPA validated 717 (see Supplementary Fig. **S2**)  Table S2

Genes (678): POGLUT1, ENDOD1, CPXM2, MFAP2, NAT14, STC2, JAG1, ADM, LOXL1, IL1A, FBLN5, TMEM94, CCDC106, GIGYF1, LRIG1, PCSK5, HDGF, SECTM1, CDC42EP1, COL4A5, IGFBP6, GRAMD1A, GSN, ZNF598, EMILIN2, PLAT, ADAMTS3, CRTAP, SEMA3F, LTBP2, UBXN4, MANF, C18orf54, TGFB2, COL4A4, RELL2, SLC44A2, MYDGF, SMPDL3A, NEGR1, B9D1, UQCC3, SPINT2, GDNF, PTCD1, KATNIP, MFGE8, THBS3, NTF3, SESN3, CXCL1, SEMA3C, CSF1, ZC3H7A, TIMP1, MFAP1, EDN1, ERBIN, PLXDC2, OLFML2B, CXCL3, FBLN2, LGALS8, MIMS2, FBLN7, LCAT, DKK3, USPL1, CUEDC2, RABGGTA, TFPI2, SASH1, COL5A3, C5, CES4A, TMEM97, NPC2, GRN, TATDN1, ADAMTSL1, TNFSF12, VCAN, HAPLN3, IGF2, TCTN3, GREM2, DNASE1, LAMA5, POSTN, PDZRN3, LUM, SRGN, CCN4, INHBE, WDR19, TOR2A, CCBE1, ABITRAM, TMUB1, DGCR6, FGF1, BMP4, HTRA1, DCN, SERPINA3, SERPINB2, C1QTNF3, CXCL6, APOL6, ATAD5, APOE, TWSG1, ADAMTS13, CCL20, FLT3LG, BPGM, ATRN, VEGFA, PLAU, DCBLD1, ATP13A1, RABEP2, CCN1, MFAP3, COL11A1, COL6A3, WDR1, ARSK, VWA1, LAMB1, TGFBI, CLU, TEX261, PCDH18, IGFBP5, FJX1, PAPPA, TRIP6, FBXO21, IL1B, ATG16L2, PENK, WNT9A, PLA2G12A, SPATA2, ANGPTL4, BDNF, SCUBE2, TSLP, MAMDC2, COL5A2, COL4A6, CANT1, TCTN1, DONSON, PXDN, OLFML2A, TXLNA, SLIT3, TFPI, RASSF8, ERFE, PDZD11, MESD, TGFB1, CORO6, SLC39A10, CRIM1, GREM1, NENF, ADAMTS15, IGFBP3, EFEMP1, PCDHGA6, SDF2, PRELP, RASAL2, F10, TGFB3, AUTS2, MFAP4, TMEM218, IFT140, SMDT1, MMRN2, SH3TC1, HGF, LTBP1, PDGFA, TMEM231, EDIL3, CGB7, ADAMTS10, MIF, CCL2, TMEM17, GDF11, KBTBD3, ACAN, KITLG, CFAP58, NGF, CPZ, COL12A1, NUBPL, COL15A1, BMP6, TMEM25, ZFP3, IL33, PSAP, LOXL2, TRAM1L1, RNASE4, ARMC2, FAM20A, PCSK9, DYNC2I1, IFT81, PTHLH, TMCC2, ISLR, TRMT1, TAGLN3, NID2, LAMA4, OLFML3, CCDC47, ECM1, INHBA, AMY2B, MMP11, MDK, DNAH5, MATN3, GFOD2, SH3RF2, PLBD2, ZNF605, SPRED2, WNT5A, SERPINE1, ITPRIP, PSG4, TTLL3, MMP1, A1BG, ADAMTS4, CMTM3, COL5A1, PPRC1, PRR4, GET1, KIF7, ERLEC1, C1QTNF6, SDHAF2, TEX264, HTRA3, TAFA5, SERAC1, C1S, F8, SESTD1, SERPINA9, ZFP30, SCRG1, THAP4, CPD, STC1, SERPING1, PLEKHM2, EVC2, DKK1, NUDT6, SEMA3A, CLEC11A, MEST, CXCL12, CTHRC1, ARL13B, JAG2, PRSS23, PLBD1, TTC21B, LGALS1, FKTN, WNT5B, MARCHF7, AIMP1, ANGEL1, CTF1, CXCL8, KLHL5, NAXE, BMP2, MAP10, C1RL, CDPF1, CFH, CCDC9, BRI3BP, LRRC8A, ECM2, C3, ZSWIM8, FBN2, CCDC170, CTDNEP1, ADAMTS7, SOCS5, WNT2B, MMP19, IK, CMTM4, CFDP1, TBC1D16, CCDC93, SMTN, B4GALNT4, CRLF1, PAPLN, CLEC3B, CCDC112, FN1, NDNF, TNXB, PRR12, TBC1D12, BLOC1S5, ABI3BP, HMCN1, WDR36, LRRFIP2, PLEKHA8, ISG15, GSE1, TMEM216, COL6A2, COL8A2, IGFBP2, METRN, DDHD1, EGFL7, CST3, CLCF1, IFT25, TRABD, TUFT1, KIRREL3, COMP, TYMP, MEGF8, LAMA1, MGP, TMEM101, LOXL3, BBS9, TIMP4, COL1A2, LRRN3, TNFAIP6, ERAP1, LAMA2, ADA2, FAM174A, TBC1D14, CCN3, TMEM138, IL15, SELENOO, ANO8, CXCL2, IL32, STEEP1, ZP3, TNFSF9, APOO, MXRA5, CFB, NXPH4, PCSK6, ESM1, FAM20B, DMXL1, BLTP2, CCN5, TNC, NPHP3, CHID1, IGFBP7, EGFLAM, PAPPA2, MFAP5, SPOP, PRSS12, APLP2, CIAO2A, ZNF700, TPRN, GDF15, SLC43A3, EMILIN1, GSDMD, C1R, KIAA0232, TM2D2, KRCC1, CHI3L1, HBEGF, TTLL1, ANGPT1, PCOLCE2, ZFHX4, RHBDD1, TSC22D2, COL8A1, COL4A1, VPS54, SCAPER, PI16, TGDS, SERPINI1, PTN, USP35, GRAMD2B, PRPSAP1, GTPBP2, ADAMTS12, MMP2, VEGFC, SCG5, SLIT2, GDF6, EFEMP2, FBRS, SPARC, MBP, SAMD9L, LAMC2, CCN2, TMEM214, VASH1, OSCP1, MATN2, IDE, TTC21A, CCL28, PCOLCE, COL21A1, BOD1L1, PRIMPOL, KAZALD1, IL16, SLC46A3, FGF5, SPON2, BBS1, TNFAIP2, MMP16, EMC7, BMP1, SMOC1, GARRE1, COL14A1, THBS2, NOG, NID1, SLC38A9, APLN, IQCB1, PTPDC1, PGF, PDGFD, TSPAN2, DHX57, IL17D, CPQ, ELN, WDR73, TFIP11, LLPH, BIVM, PTX3, TOGARAM1, FMOD, GAS6, VIT, ERMN, LRP4, LEP, RELN, MST1, TNFSF10, COBLL1, COL4A2, DZIP1L, TULP3, TTC9, CMTM7, CXCL16, TCN2, FSTL3, FBXO31, LAMA3, FRAS1, ANGPTL2, LARP1B, ZNF610, NTN4, PGBD1, MASP1, FGF7, TRAPPC2B, SHLD2, PSG5, ARSJ, FSTL1, TXNDC16, ADAMTS6, SWT1, CST6, VEGFB, APLP1, MMP14, ADAMTSL5, CYRIB, THBS1, PDGFC, LAMC1, FGF11, GPX3, COL27A1, ANG, COL18A1, MIER2, FGL2, PCDHB13, CDK5RAP1, FUCA2, FAM114A1, CMTM6, LIPG, THSD1, SCG2, SCRN2, CKLF, MMP17, LRRC17, CNTNAP3, GDF5, DNAH1, PABIR1, C1QTNF1, PROS1, UBE3B, TMED1, SELENOP, TBC1D5, ARSI, TMEM131, NTNG1, TNFSF4, ADM2, ADAMTS14, SPECC1L, RPRD1A, FAM20C, METTL25, BMPER, GANC, CHMP1A, SUSD2, SERPINE2, USP53, CBLN3, TINAGL1, APOOL, DSEL, LIF, HAPLN1, QRICH2, CFD, MALSU1, IL11, LAMB2, TNFSF13, LAMB3, CPA4, RNF114, GPI, SINHCAF, BTD, ASXL2, NUDT1, MMP23B, TIMP2, SPOCK1, SEPTIN8, ADAMTS1, OLFML1, RNLS, GPATCH1, PRADC1, C17orf75, NPDC1, COL7A1, IL18BP, ABHD15, ARMH4, GLIPR1, SOD3, SEMA3D, COL6A1, PLTP, FBLN1, FBN1, ADAMTS5, CXCL5, BTN3A1, COL3A1, LTBP4, APOL1, NXPH3, C11orf24, PRSS3, ADAMTS2, USP34, CSF3, LGALS3, CFAP44, LGALS9, ATP13A3, MRPL2, HECW2, TIMP3, BGN, CEP83, CHRD, PAMR1, LYPD6, KDM6B, COL16A1, ZC3H13, REEP5, SERPINF1, CHRDL1, ADAMTSL4, LTBP3, CGREF1, NMB, FRY, NSMF, ANKRD30B, BAZ2B, LOX, NAMPT, PDZD8, INHBB, FST, NPTX1, RBP4, IGFBP4, FAM3A, IL6, ANOS1, DDRGK1, MTCL2, SLC39A8, SERPINH1, DENND4B, LOXL4, BICRA, FBXO30, CRYBG1, FAM3C, COL1A1, FGF2
Column: 41598_2017_11976_MOESM4_ESM.xlsx-Hoja1-ID
Caption: 53 cytokines, 53 growth factors and 56 enzymes (see Supplementary Fig. S3 and Table **S4**)  Table S4

Genes (673): NMB, ARSI, CLEC11A, SCAPER, SCG2, MMP14, TGFB2, COL11A1, COL6A1, TINAGL1, FGL2, SCG5, SAMD9L, HBEGF, GDF6, LOXL2, FBXO21, EGFLAM, METTL25, HAPLN1, PAPLN, ADAMTS3, LTBP2, USPL1, CEP83, CIAO2A, ATP13A3, FGF2, COL4A2, TCN2, BMP2, WDR36, DZIP1L, SLC46A3, BLOC1S5, PRELP, SASH1, TMEM97, GPATCH1, ZSWIM8, ZNF598, ANOS1, LRRFIP2, ATG16L2, CCL28, INHBB, PTPDC1, GRAMD1A, LAMB3, MMP16, LRRC17, IDE, ZFHX4, FBXO30, MARCHF7, DMXL1, TAFA5, COL4A6, LAMB2, F10, PRPSAP1, CGREF1, MMP11, FAM3C, PDGFC, TIMP1, CKLF, DONSON, SPINT2, COL1A1, CHRD, FKTN, MASP1, PXDN, THBS2, EDIL3, PENK, RBP4, SMTN, PROS1, SERPINE2, SERPINE1, PSG4, SERPINA3, SMDT1, GDNF, ADM2, IK, CRTAP, LOXL4, PCOLCE2, HGF, TCTN1, FBLN2, LIF, FBN2, SPATA2, SDF2, LAMB1, RNASE4, IFT25, SCRG1, IGFBP4, KLHL5, CMTM7, NID2, BTN3A1, MXRA5, PLTP, COBLL1, TNFSF12, LAMC1, CCN5, TMEM138, LTBP4, METRN, MMP2, EFEMP1, CLCF1, TMEM25, C1QTNF3, CSF3, TPRN, MMP19, DCBLD1, PLBD2, VWA1, BBS9, BGN, MFGE8, CRIM1, PAPPA2, CPXM2, TYMP, TNFAIP2, WNT2B, NSMF, PSG5, FBLN1, PRSS12, TBC1D16, ECM1, PLAU, USP34, CXCL8, CCDC112, GFOD2, ZNF605, APLN, SH3RF2, SLC38A9, FAM174A, TSPAN2, CTDNEP1, PI16, ANGPTL2, NDNF, CCDC9, LOXL1, LRP4, TFIP11, APOO, ADAMTS7, WDR1, FJX1, PLAT, SPON2, GREM2, TFPI2, HECW2, FBLN5, BMP1, TEX261, IL6, COL5A1, CUEDC2, IGFBP3, LCAT, TNFSF13, PCSK9, CTF1, BMP4, COL27A1, ADAMTS13, COL1A2, CST3, FSTL1, GAS6, NUBPL, CDK5RAP1, TNFAIP6, MAMDC2, IL16, DENND4B, FGF11, IFT81, LAMA1, ZP3, TMEM231, SLC39A10, MATN2, LGALS9, ARMH4, LUM, TIMP3, CXCL1, GSN, WDR73, CXCL5, DNASE1, COL5A3, C17orf75, ATAD5, VCAN, SERPING1, CLEC3B, TATDN1, BICRA, COL4A4, TXNDC16, TBC1D5, EMILIN2, CMTM3, SEMA3A, SMPDL3A, TNFSF10, APLP1, PAPPA, APLP2, CHI3L1, C11orf24, GSDMD, SLC39A8, OLFML1, TIMP2, WNT9A, PLEKHM2, HMCN1, CHID1, ITPRIP, LAMA2, ADAMTSL1, CCDC170, MANF, FGF1, TMED1, RNLS, GET1, DKK3, ABI3BP, TWSG1, FRAS1, LLPH, TULP3, PDGFA, FGF7, LEP, DGCR6, ADAMTSL4, CFAP58, ADM, CCBE1, JAG2, TRAM1L1, ADAMTS4, PTN, PCDHGA6, TIMP4, AMY2B, TTLL1, ECM2, SINHCAF, SMOC1, PTHLH, COL4A1, LRIG1, CXCL6, DHX57, ADAMTS6, B4GALNT4, MST1, VASH1, IL1B, BPGM, ARSJ, TRMT1, FMOD, CPZ, LAMA5, CCDC47, KITLG, MMRN2, CDC42EP1, NTN4, UBE3B, TTLL3, ZNF610, TOR2A, ARSK, TBC1D12, CLU, TGDS, SPRED2, C1QTNF1, USP35, TNC, CHMP1A, FN1, TMEM131, FBRS, ADA2, DSEL, NXPH3, DNAH1, GDF15, LAMA4, ADAMTSL5, HAPLN3, TFPI, CFD, QRICH2, PCDH18, GRN, COL12A1, ANO8, COL5A2, BAZ2B, GARRE1, PCSK5, COL16A1, COL6A2, CXCL16, SWT1, NGF, NAT14, MGP, PABIR1, FAM20A, DKK1, FBN1, NUDT6, MIF, SCRN2, CST6, RHBDD1, PRR12, HDGF, POGLUT1, LGALS1, CXCL12, ANG, PLA2G12A, CCL20, WNT5B, FRY, UBXN4, COL15A1, LRRN3, CPA4, FAM3A, BIVM, MALSU1, FAM114A1, LIPG, TMEM214, TEX264, PSAP, F8, TSLP, TMUB1, IL15, SECTM1, ARMC2, WNT5A, IL1A, VIT, IL18BP, KIRREL3, POSTN, SPARC, SPOP, FAM20C, PLXDC2, ISLR, IGFBP6, ENDOD1, OLFML2A, C1R, OSCP1, FGF5, GDF5, LARP1B, NTNG1, MEST, MFAP5, VEGFC, COL4A5, CFAP44, SUSD2, NPHP3, KBTBD3, LTBP1, PDGFD, IL32, PCSK6, TTC21B, SPECC1L, SLIT2, USP53, ESM1, VPS54, CYRIB, SELENOP, ADAMTS10, KIF7, CCN4, THAP4, ERLEC1, SLC44A2, AUTS2, C1S, ABHD15, KATNIP, HTRA1, ISG15, RELN, STC2, SOCS5, CCL2, CES4A, ERBIN, PDZD8, NOG, BTD, A1BG, ACAN, LAMC2, COMP, LYPD6, EMC7, MIMS2, SERPINB2, TGFBI, AIMP1, NXPH4, MYDGF, MEGF8, THSD1, MAP10, PLEKHA8, CCDC93, SHLD2, GREM1, CMTM4, MMP23B, NID1, SEMA3F, CORO6, MFAP2, TNXB, PAMR1, COL3A1, MESD, CPQ, RABEP2, ADAMTS1, ZC3H7A, BOD1L1, NEGR1, TMCC2, SERAC1, APOL6, IL17D, PPRC1, TCTN3, LGALS8, DCN, CCN2, RASSF8, B9D1, TMEM17, DDRGK1, IGFBP5, TMEM101, EFEMP2, TGFB1, KDM6B, IL33, SOD3, BRI3BP, RPRD1A, FUCA2, SERPINI1, CXCL3, TMEM216, IQCB1, SELENOO, TGFB3, ELN, C18orf54, WDR19, UQCC3, IGF2, MDK, SERPINH1, CNTNAP3, GPI, LTBP3, HTRA3, MBP, ANGEL1, EVC2, ASXL2, STEEP1, CHRDL1, NAMPT, BMP6, SERPINA9, IL11, PLBD1, TTC21A, TAGLN3, SLC43A3, COL6A3, SLIT3, KRCC1, LAMA3, APOOL, MFAP3, SEMA3C, MMP1, DDHD1, EDN1, ADAMTS2, TNFSF9, FST, COL21A1, TRABD, DNAH5, GLIPR1, CXCL2, GDF11, ANGPTL4, CSF1, FLT3LG, CPD, BDNF, MFAP4, FAM20B, TM2D2, ZC3H13, NPDC1, CMTM6, ERMN, CFDP1, ERFE, LOX, GIGYF1, TSC22D2, RNF114, MMP17, C3, PCOLCE, COL18A1, ATP13A1, PRSS3, IGFBP2, TMEM218, VEGFA, TUFT1, FBXO31, SPOCK1, BLTP2, TTC9, ATRN, ZNF700, BMPER, EGFL7, BBS1, THBS1, SEMA3D, NAXE, MTCL2, EMILIN1, KIAA0232, PCDHB13, PDZD11, PGBD1, LOXL3, CDPF1, PRIMPOL, IFT140, REEP5, TBC1D14, C5, SDHAF2, FSTL3, PGF, PRADC1, CCDC106, TMEM94, GANC, RASAL2, CFB, VEGFB, GSE1, CANT1, STC1, GRAMD2B, MFAP1, NENF, ARL13B, ANKRD30B, CTHRC1, THBS3, C1RL, CFH, CRLF1, ABITRAM, COL8A1, PTX3, SH3TC1, COL7A1, NUDT1, GTPBP2, SCUBE2, INHBE, ADAMTS12, SRGN, NTF3, MATN3, PRR4, FBLN7, MRPL2, ADAMTS15, RELL2, LGALS3, ADAMTS14, KAZALD1, JAG1, SERPINF1, SESTD1, LRRC8A, PRSS23, CGB7, ERAP1, INHBA, ADAMTS5, OLFML2B, APOE, TXLNA, OLFML3, DYNC2I1, C1QTNF6, IGFBP7, TRIP6, ANGPT1, GPX3, APOL1, PDZRN3, CBLN3, TNFSF4, CCN1, MIER2, RABGGTA, ZFP30, TOGARAM1, COL14A1, NPC2, NPTX1, COL8A2, ZFP3, SESN3
Column: 41598_2017_11976_MOESM4_ESM.xlsx-Hoja1-Symbol
Caption: 53 cytokines, 53 growth factors and 56 enzymes (see Supplementary Fig. S3 and Table **S4**)  Table S4

Genes (115): IL4R, VCAM1, GLDN, APOD, COL14A1, COL6A3, TNFSF4, DPT, FBLN2, VIT, EGFLAM, LAMA1, CCN5, ACAN, KDR, IFNE, GCNT1, EMILIN2, FBLN5, NID1, CXCL8, CSF1, TINAGL1, LAMA4, SPINT2, ITGBL1, SFRP1, COL12A1, CDON, EGFL7, SVEP1, MFGE8, COL7A1, SPON2, C1QTNF1, IL1B, ICAM1, SRPX2, VEGFA, IGF2, GAS6, NCAM1, FLRT2, TNFSF9, HAPLN1, SPP1, LEP, EPHA3, SFRP2, NTM, CLCA2, VCAN, FLRT3, LAMB1, SPOCK1, EGFR, LAMC2, LGALS3, IGFBP2, COMP, DPP4, COL4A6, SERPINE1, FBLN1, DAG1, IL32, LGALS9, SERPINE2, COL15A1, NOTCH1, CGREF1, ADAM23, CD34, CCL2, IL7, CCN4, NRG1, ECM2, BMP2, SAA1, EDIL3, KIT, AIMP1, COL8A2, FSTL3, MMP14, ERBB3, APP, CXCL12, IL7R, IGFBP7, MELTF, LOXL2, PRLR, CCN2, TGFB2, COL18A1, LAMA5, SEMA3E, PVR, ABI3BP, EDA, NID2, TEK, NTN1, COL8A1, MFAP4, THBS3, SERPINI1, COL4A3, SNED1, THBS4, KITLG, TNC, ENG
Column: 41598_2017_11976_MOESM5_ESM.xlsx-GenesAndGOs-GeneName
Caption: domain 23 and EDA (ectodysplasin A) are associated exclusively with cell adhesion (Supplementary Table **S5**)  Table S5

Paper: PMC5624898
